Paper: PMC6829749
Source: Rummagene, which extracts columns of genes from supplementary tables. Genes are given as human symbols even where the study used another organism, and not in the table's order.

Column: mmc2.xlsx-Folha1-Unnamed_0
Caption: were complemented by gene analyses for a set of ECM, ECs, and BCEC genes (**Table S1**)  Table S1. Relative Gene Expression Data for the Heatmap, Related to Figure3The gene expression was normalized against the endogenous control (ACTB) and presented as relative gene expression. The genes are in the order in which they appeared in the heatmap
Genes (64): ABCB1, ABCC1, ABCC2, ABCC4, ABCC5, ABCC8, ABCG2, APCDD1, CCND3, CD34, CDK4, CDK6, CLDN1, CLDN3, CLDN5, COL4A1, COL4A2, DAAM1, ENO4, FN1, FZD4, FZD6, FZD7, HES1, HEY1, HSPG2, INSR, ITGA1, ITGA3, ITGA4, ITGA5, ITGA6, ITGB3, ITGB4, JAG1, KDR, LAMA4, LAMA5, LAMB1, LAMC1, LDLR, LEF1, LEPR, LRP1, NOTCH1, NOTCH2, NOTCH4, OCLN, PECAM1, SELE, SLC16A1, SLC2A1, SLC3A2, SLC44A5, SLC6A12, SLC6A8, SLC7A1, SLC7A5, STRA6, TFRC, TJP1, TLE1, VWF, WIF1
